Paper: PMC12350191
Gene lists read by software from the paper's tables and supplementary files (Rummagene). Names were converted to human gene symbols, whatever the organism studied; row order is not kept.

Column: JCMM-29-e70778.nxml-TABLE_2-Name
Genes (10): RELA SOD2 BAX CTNNB1 HMOX1 CDKN1A PTGS2 PPARG NFKBIA CCNB1
